Source: Rummagene, which extracts columns of genes from supplementary tables. Genes are given as human symbols even where the study used another organism, and not in the table's order.

Genes (11): ACOX1 FASN FOXO1 G6PC1 GSK3B MAPKAPK2 PPARA QKI RXRA SREBF1 TBP
Column: ijms-25-01721.nxml-Table_3-Gene_Name

Paper: PMC10855419
